Paper: PMC6867890
Gene lists read by software from the paper's tables and supplementary files (Rummagene). Names were converted to human gene symbols, whatever the organism studied; row order is not kept.

Column: mBio.01733-19-st006.xlsx-Sheet1-Unnamed_1
Genes (12): CAT, DOCK11, FBN2, GAA, GCA, GGT1, GLS, GLYAT, QPCT, SFXN1, TBX1, TGM2
